Source: Rummagene, which extracts columns of genes from supplementary tables. Genes are given as human symbols even where the study used another organism, and not in the table's order.

Genes (21): EEF1A2 GDF15 ATF3 RRAD MT3 TNFSF13B ANGPTL4 COXFA4L2 GALNT18 RRAGD BTG2 HES4 H2BC5 BHLHE41 RNASE4 VLDLR IGFBP3 TMEM145 DPYSL4 BEND5 CYP3A7
Column: materials-15-08683.nxml--Cobalt_Boride_Co
Caption: −5.22 and −4.96, respectively. The top upregulated and downregulated 25 genes were summarized in **Table 1**  A total of 25 upregulated and downregulated genes subject to cobalt boride (Co2B) NP applicationDownregulated GenesKIF20AQPRTCARD16HMMRRASL12VWA5ADLGAP5TNFSF11LOC100134259CENPATOP2ACXCL12ECHDC2CASP1TNFRSF11BCD248CDC20CCNB2CCL2GSTM5FAM83DSCG5ASPM

Genes (22): CASP1 QPRT RASL12 CD248 CXCL12 GSTM5 CARD16 CCL2 CENPA TNFRSF11B ECHDC2 HMMR ASPM TOP2A SACK1D KIF20A CCNB2 CDC20 SCG5 DLGAP5 VWA5A TNFSF11
Column: materials-15-08683.nxml--Unnamed_2

Paper: PMC9740129
